Paper: PMC3058260
Source: Rummagene, which extracts columns of genes from supplementary tables. Genes are given as human symbols even where the study used another organism, and not in the table's order.

Column: v1.xml-Table_2-Unnamed_5
Genes (14): BMP2K, CHRM1, COL1A1, COL2A1, HGF, IGF1, LUM, MYOC, PAX6, RASGRF1, TGFB1, TGFB2, TGIF1, UMODL1
